Gene lists read by software from the paper's tables and supplementary files (Rummagene). Names were converted to human gene symbols, whatever the organism studied; row order is not kept.

Genes (5): F2 F7 ATP5PF F5 F3
Column: 41598_2025_Article_773.nxml-Table_3-Propolis_Fractions

Paper: PMC12092607
